Gene lists read by software from the paper's tables and supplementary files (Rummagene). Names were converted to human gene symbols, whatever the organism studied; row order is not kept.

Genes (22): ACKR2 C12orf57 C2 C3 C4A C5 C6 C7 C9 CD80 CENPX DIO2 ENPP3 MAB21L3 NDUFA2 NDUFA5 NDUFA6 NDUFB4 PLAC8 SUPT20H UBA7 USE1
Column: jci-134-177357-s183.pdf-12-B6

Paper: PMC11324313
